Paper: PMC13637063
Gene lists read by software from the paper's tables and supplementary files (Rummagene). Names were converted to human gene symbols, whatever the organism studied; row order is not kept.

Column: IJC-159-2824-s001.pdf-3-gene_na_me
Genes (20): ORM1, MFGE8, CAP1, SPRR3, GPRC5C, TKT, GC, EEF1A1, APOC1, ZG16B, RAC2, SPRR2E, ALB, TUBB2A, LYZ, CDC42, APOC2, CFD, HPX, APOC3

Column: IJC-159-2824-s001.pdf-7-gene_n
Genes (15): GC, CAP1, EEF1A1, CDC42, ORM1, ENO1, ALB, LYZ, HPX, PRR4, HSPB1, TF, FABP5, APOC2, IGH

Column: IJC-159-2824-s001.pdf-11-gene_n
Genes (15): PLTP, CDC42, RAC2, GNB1, C4B, APOC3, PRB3, B2M, APOE, S100A9, APOC2, SPRR3, APOC1, PSMB7, PF4
